Paper: PMC9178504
Source: Rummagene, which extracts columns of genes from supplementary tables. Genes are given as human symbols even where the study used another organism, and not in the table's order.

Column: CTM2-12-e906-s004.xlsx-Sheet1-Unnamed_7
Caption: (hypo‐up) genes in RCC tissues compared to adjacent normal tissues (Figure 1H and Table **S4**)  Supporting Information  Click here for additional data file
Genes (566): AASS, ABAT, ABCA10, ABCA9, ACACB, ACKR2, ACP3, ADAMTS1, ADAMTS15, ADAMTS16, ADAMTS17, ADAMTS19, ADAMTS6, ADAMTSL1, ADAMTSL2, ADCY1, ADRA2A, AGPAT4, AJAP1, AK9, AKAP6, ALDH1A2, ALS2CL, AMY2B, ANGPT1, ANKRD18A, ANKRD65, ANKRD9, AOC3, AOPEP, APCDD1L, AQP6, ARC, ARHGAP28, ARHGAP39, ARHGAP6, ARHGEF26, ARL4D, ARNT2, ART4, ATF3, ATP10A, ATP6V0A4, ATP6V1B1, ATP6V1C2, AXIN2, AZGP1, B3GNT7, BACH2, BCAM, BDH1, BDKRB2, BMP4, BMPR1B, BRF1, C11orf96, C14orf132, C1QTNF7, C1orf226, C5AR2, CACNA1H, CACNB2, CADPS2, CALHM5, CAMK2B, CAPN5, CASR, CASZ1, CBARP, CCBE1, CCDC13, CCDC148, CCDC178, CCDC180, CCDC181, CCDC8, CCN2, CCSER1, CD83, CDC14A, CDC42EP2, CDC50B, CDS1, CECR2, CEP170B, CFAP221, CFTR, CGN, CGNL1, CHAC1, CISH, CLCN5, CLDN14, CLDN16, CLDN5, CLIC5, CLMN, CLNK, CLU, CNGA1, CNTN1, CNTNAP3B, COBL, COL14A1, COL18A1, COL28A1, COL4A3, COL4A4, COL4A5, CORO2B, CPEB3, CPEB4, CRYAA, CYP4F2, CYP4F3, DAAM1, DACH1, DACT1, DCN, DDN, DLGAP1, DNAAF1, DNAI7, DNASE1, DNMBP, DOC2B, DOK7, DPP6, DSP, DUSP5, DUSP8, EFEMP1, EGF, EHD3, EHF, ELF3, ELF5, EMILIN1, EMX1, ENPP6, EPN3, EPOR, EPS8L1, ERBB4, ERC2, ESRRB, ESRRG, EYA4, F11, FAM167A, FAM169A, FAM180A, FAM184A, FAM222A, FBLN5, FBXO21, FGF5, FGF9, FGFR2, FHDC1, FLRT2, FOS, FOSB, FOXI2, FOXP1, FRAS1, FREM1, FRMD1, FRY, FSTL4, FUT1, FUT3, FUT6, FYB2, FZD3, GABRA2, GADD45G, GALNT15, GALNT16, GALNT3, GAS1, GATA2, GATA6, GCNT4, GDF7, GJA5, GNAO1, GOLGA6L4, GPHN, GRAMD1C, GRB14, GRIA3, GRIK2, GRIK5, HDGFL3, HDHD3, HECW1, HIF1A, HIP1R, HLF, HOXB3, HOXB6, HRG, HS3ST3A1, HS3ST3B1, HS6ST1, HS6ST2, HSPA1A, HSPA1B, HSPB6, HSPB7, HUNK, HYDIN, ID4, IGF2BP2, IL13RA2, IL17RD, ING5, INSYN1, IP6K2, IQCH, IQCN, IRF2BPL, IRX2, ITGA11, ITGA8, IYD, KBTBD12, KCNA5, KCNC4, KCNIP1, KCNJ15, KCNK13, KCNK5, KCTD1, KCTD6, KDM5D, KIF13B, KLF2, KLF5, KLHDC7A, KLHL13, KLHL14, KLHL25, KRT7, KSR2, LAD1, LARGE1, LDLR, LGI2, LHX1, LIMCH1, LIN52, LMOD1, LMTK3, LPL, LRP1B, LRRC2, LRRC4, LRRN1, LTBP2, LZTS3, MAGI2, MAGI3, MAMSTR, MAN1C1, MAP3K9, MAP6, MAPK4, MARVELD2, MARVELD3, MBOAT2, MECOM, MEIS2, MIOX, MISP, MOXD1, MPC1, MRGPRF, MRO, MROH7, MS4A1, MTUS1, MUC1, MUC15, MYH10, MYH14, MYOCD, MYORG, MYRIP, NCKAP5, NCMAP, NCOA7, NEBL, NECAB1, NGEF, NIPAL1, NKD1, NLRP6, NOL4, NOS1, NOX4, NPAS3, NR3C2, NR4A2, NR4A3, NRK, NSUN7, NTN1, NTN4, NTNG1, NTRK3, NUAK2, NXPH2, NYNRIN, OPHN1, OXGR1, PADI2, PAK6, PALM, PALM3, PALS1, PAPLN, PAPPA, PAPPA2, PAQR5, PARD3B, PAWR, PAX8, PCDH1, PCDH18, PCDH7, PCDH9, PCK2, PCSK1N, PDE1C, PDE5A, PDE7B, PDGFRA, PDZD4, PEG3, PELI2, PGR, PHACTR3, PHYHIP, PIP5K1B, PITPNM3, PKHD1, PKNOX2, PLA2G4F, PLA2R1, PLAG1, PLCE1, PLCH2, PLCL1, PLCXD3, PLEKHB1, PLEKHG3, PLEKHH1, PLG, PLLP, PLXNA2, PLXNA4, PNP, PODXL, PPARGC1A, PPFIA2, PPP1R13B, PRDM16, PRELP, PRKCQ, PRKN, PROSER2, PROX1, PRRG2, PRTG, PTCH1, PTGFR, PTPN13, PTPN21, PTPRD, PTPRO, RAD54L2, RALGPS1, RASL11B, RASSF9, REEP6, RGL3, RGS3, RHCG, RIPOR3, RNF150, RNF152, RNF183, RNF212, ROBO2, RPH3AL, RTL5, RUNX1T1, RXFP1, SACK1G, SAFB2, SAMD11, SBK1, SCN2A, SCN7A, SCUBE2, SCUBE3, SEMA3G, SEMA5A, SEMA6D, SERPINA5, SETBP1, SETD2, SGK2, SGSM1, SH2D3A, SH2D4A, SH3BGRL2, SHISA2, SHROOM2, SHROOM3, SIM2, SIX4, SKIDA1, SLC12A1, SLC13A1, SLC14A1, SLC16A5, SLC16A7, SLC16A9, SLC19A2, SLC20A2, SLC22A12, SLC22A6, SLC25A27, SLC25A4, SLC29A2, SLC43A1, SLC45A1, SLC45A4, SLC4A8, SLC52A3, SLC5A12, SLC6A19, SLC6A20, SLC8A1, SLC9A2, SLIT2, SMAD6, SNCAIP, SNED1, SOBP, SOCS2, SOWAHA, SPATA13, SPEG, SPNS2, SPOCK2, SPTB, SPTBN2, SRGAP3, ST6GAL1, ST6GALNAC2, ST6GALNAC3, STON1, STX18, SUCNR1, SUSD1, SUSD4, SVEP1, SYNE1, SYNPO2, SYT15, SYT7, TACC2, TBC1D4, TBX3, TCF21, TEF, TEK, TENM2, TENM3, TFAP2A, THBS1, THRB, THSD7A, TJP1, TLE4, TMEM116, TMEM150C, TMEM158, TMEM174, TMEM178A, TMEM207, TMEM52B, TNFRSF19, TNNT2, TNRC6C, TNS4, TNXB, TOX3, TRIM2, TRO, TRPM3, TRPM6, TSC1, TSHZ2, TSPOAP1, TTC9, UNC13C, UNC5C, UNC5D, USP2, USP44, USP53, USP9Y, UTY, VAT1L, VAV2, VDR, VPS37B, WDR49, WDR6, WDR72, WNK1, WNK3, WNT9B, XPNPEP2, XYLT1, ZC3H12A, ZDHHC11, ZDHHC14, ZDHHC2, ZDHHC6, ZFHX2, ZFP28, ZNF10, ZNF165, ZNF177, ZNF208, ZNF221, ZNF329, ZNF331, ZNF418, ZNF433, ZNF439, ZNF44, ZNF445, ZNF454, ZNF471, ZNF503, ZNF544, ZNF559, ZNF568, ZNF582, ZNF677, ZNF684, ZNF69, ZNF726, ZNF763, ZNF77, ZNF793, ZNF844, ZNF853, ZNF880
